Paper: PMC12059070
Gene lists read by software from the paper's tables and supplementary files (Rummagene). Names were converted to human gene symbols, whatever the organism studied; row order is not kept.

Column: 41467_2025_59505_MOESM1_ESM.pdf-2-Unnamed_0
Genes (7): BCLAF1, CNOT2, SMARCC1, ESF1, PPM1G, WDHD1, CDC5L

Column: 41467_2025_59505_MOESM1_ESM.pdf-2-Unnamed_1
Genes (7): CHD4, RBM5, DDX21, XRCC6, CBX5, TOP1, GABPB1

Column: 41467_2025_59505_MOESM1_ESM.pdf-2-Unnamed_3
Genes (7): ZC3H13, LUC7L3, NUCLEOLIN, HNRNPC, RBMX, U2SURP, LMNA

Column: 41467_2025_59505_MOESM1_ESM.pdf-2-Unnamed_4
Genes (7): MATR3, NOP14, RRP1, LMNB1, HNRNPU, ZMYND8, UBR7

Column: 41467_2025_59505_MOESM1_ESM.pdf-2-Unnamed_7
Genes (5): RSF1, IMMT, PARP1, MORC3, LMNB2
